Gene lists read by software from the paper's tables and supplementary files (Rummagene). Names were converted to human gene symbols, whatever the organism studied; row order is not kept.

Genes (9): RPS28 FAU RPS29 RPS25 RPS5 RPS26 RPS27 HTR1E RPS17
Column: 41467_2026_78421_MOESM1_ESM.docx-8-Ref

Paper: PMC13728177
